Gene lists read by software from the paper's tables and supplementary files (Rummagene). Names were converted to human gene symbols, whatever the organism studied; row order is not kept.

Genes (59): DNMT3A CARD9 IL12B GCKR ZMIZ1 ITLN1 FADS1 TYK2 NOD2 STAT3 SP140 CAPN10 IFNG TNFRSF9 REL TNFRSF14 IL27 AK2 KIF21B TNFSF11 LAMB1 IL10 RTEL1 ORMDL3 TAGAP IRGM PIM3 PRDM1 ZFP36L1 SCAMP3 NKX2-3 LRRK2 VAMP3 CCR6 HNF4A OTUD3 PRDX5 LSP1 BACH2 CPEB4 THADA IL2 ECM1 PTPN22 SLC22A5 GNA12 DAP PTGER4 IRF5 SMAD3 MST1 CREM CDH1 CDKAL1 TNFSF15 PTPN2 MUC1 CCL7 PLA2G2E
Column: 1471-2164-13-377.nxml--Gene_symbol
Caption: In the TNBS-treated ileum, however, comparison with the above-mentioned 32 genes [4], yielded **1**  Comparison of the differentially expressed genes in theS. mansoni-infected and the TNBS-treated ileum with candidate genes located within IBD susceptibility lociNOD2ATG16IRGMLRRK2PTPN22CCR6IL-2RAIL-18RAPIL-27ERAP2 (Erap1/Eraap)ITLN1CCL2 (Ccl12)CCL7TNFSF11BACH2TAGAPVAMP3DENNDIBDNMT3AGCKRTHADASP140PRDX5ZFP36L1ZMIZ1MUC1SCAMP3CPEB4FADS1SLC22A5ECM1HNF4ACDH1LAMB1GNA12IFNGIL-26 (Il-22)IL-8RA/IL-8RBIL-2IL-21IL-7RTNFRSF9TNFRSF14FCGR2A (Fcgr3/Fcgr2b)IRF5LSP1OTUD3PLA2G2EDAPPIM3CAPN10IL-23RIL-12BSTAT3AK2TYK2NKX2-3CREMC11Orf30 (2210018M11Rik)ORMDL3RTEL1PTGER4KIF21BCDKAL1ZNF365 (Zfp365)HLA-DRB1 (H2-Eb1)MST1IL-10CARD9RELPRDM1TNFSF15ICOSLG (Icosl)IL-1R2YDJC (1810015A11Rik, Ccdc116)SMAD3PTPN2

Paper: PMC3599598
